Paper: PMC4271791
Source: Rummagene, which extracts columns of genes from supplementary tables. Genes are given as human symbols even where the study used another organism, and not in the table's order.

Column: pgpm-7-399.nxml--Gene
Caption: **Table 2**  Possible pharmacogenetic markers for diabetic retinopathyACEAGTR1ARCFHCHN2ELeNOSEPOITGA2ITGB3MCP-1MTHFROPGRAGESELPTCF7L2UCP1UCP2VEGF
Genes (18): ACE, AGTR1, AR, CCL2, CFH, CHN2, EPO, ITGA2, ITGB3, LIPG, MTHFR, NOS3, SELP, TCF7L2, TNFRSF11B, UCP1, UCP2, VEGFA
